Paper: PMC4989487
Source: Rummagene, which extracts columns of genes from supplementary tables. Genes are given as human symbols even where the study used another organism, and not in the table's order.

Column: 13742_2016_143_MOESM4_ESM.xlsx-nonAluRepeat-Unnamed_14
Genes (578): ITGAV CYB561A3 SP140 NEMF TMLHE PLOD1 SCOC SLC6A16 KCNQ5 TNFRSF9 TRIM35 EXTL2 B4GALT2 ZDHHC9 SLC35F5 CCDC7 PIEZO2 MFN1 CDS2 DENND4A QSER1 BACH1 SPCS3 ACADSB NBEA KTN1 CUL4A HSPA4 ZNF496 KLHL8 DGKI SP100 NT5DC1 XAF1 LPXN SEC13 TPP2 POLQ ALG13 GCH1 TXNL4B SLC25A29 MYO6 FOXK1 EGR3 TAX1BP1 DRAM1 TOP1 SERGEF MXD1 CNOT7 MANBA VPS13A ATP1B3 ANKRD54 TLR5 DZIP3 NUP58 PDE7A RHOH RNF138 VWA8 TMEM123 ELOC KBTBD3 DLG1 SCLT1 DENR STK33 RALBP1 CEP120 CLASRP EFHC1 HSD17B12 RLF MALT1 EXPH5 METTL16 FADS1 ZNF529 SLC9B2 STAMBP UBE4B RCBTB2 CLCN6 IPCEF1 RAD9B TSC22D4 COG5 ZYG11A RAB27A ERCC6L2 STK4 TASOR2 EIF2AK2 ATP6V1D TMEM165 GOLGA4 ALG6 CDC45 COX11 DNAI4 POU2F1 ELOVL5 RGP1 DAZAP2 EPHA3 STAMBPL1 ALPK2 PTTG1IP ATRX TRAF3 BRIP1 PPIP5K2 ANKRD17 MEF2A RALY FCMR SIPA1L1 ODF2L ATP5MC1 HM13 AGK SYNPO CD99L2 MRPS5 NEXMIF CD44 WHRN KLRF1 ATXN1 PSIP1 DDHD1 IGF2BP3 EVC2 TRIM14 CLASP2 GSK3B LCP1 CSMD1 PCBP3 RIGI NLRP1 CWC27 NIPAL3 TMED3 FAM162A ZNF318 XKR6 EIF4ENIF1 LMF1 CLDN16 CD48 VHL METTL6 PBRM1 TAOK3 ZSCAN5A ZNF562 MRPL3 PHEX PEBP1 UBE2D2 TRIM22 DARS1 UBXN7 AVL9 TTC21B WWC3 ZFX FBXW7 CBR4 CD226 ZNF814 SEPTIN7 ATPAF1 SENP7 LAMP3 PRKCB SLC35E3 GGA2 ZFYVE19 ZNF66 USP10 UST TRANK1 IRAG2 AIMP1 CCDC18 MATR3 ANP32B UPRT PILRA KLHL13 MAP7D2 VOPP1 APTX CLEC2B MCOLN2 PPP1R16B ANAPC7 WBP1L CHFR ASPM ZNF44 HIVEP1 SEMA4D COL4A5 ZNRF2 CABP1 ZNF614 LRBA UBA5 STK35 ANKRD44 PDK1 LRPAP1 MTR COMMD10 ABCC1 KIF2A ANK2 ADK NRG2 PCID2 COA1 ITPR1 USP4 HDAC8 KIF4A KDM4C CLIC6 WDR45B OSBPL9 NUBPL L3HYPDH PUM3 SEC63 CEACAM1 PCNX1 FYN MTMR12 ZNF780B OAS3 CCDC69 HIGD1A NEK7 PTER PTPN11 ADSS2 DCPS TIGAR PHF3 SORL1 FAM3C HHAT GPHN PLSCR1 ZNF235 RGS6 PPP2R5B CCR8 HS6ST3 ENPP7 SIRT5 ACAA1 FAM149B1 ZDHHC13 ARHGAP17 PAFAH1B1 NR1H2 CD86 GMIP MRPL19 IL7 SCMH1 PACS1 LRRC4C SORCS1 PNISR VPS45 SYTL3 NUMB ZNF672 BABAM2 AURKA BRWD3 NETO2 ITGB3BP CAAP1 ADNP STARD3NL ERO1B PRRC2C BRI3BP TDP1 LNPK FAF1 MAPK10 BCAT1 TTLL5 LRIG1 FAM111A TOP3A SLC25A43 ZNF25 COX6C PIK3C3 MAP3K5 NFXL1 ZFR ASAH2B PPP1R9B NT5C2 KCMF1 VBP1 PRPF40A ARHGAP12 KLHL3 MMS22L CPAP BNC2 CLYBL NAA38 ALS2 AK3 TMCO4 NCR1 SH3GL1 UNC13C SHISA9 MACC1 GANC RABEP1 SNX29 KCNAB2 VWDE ZNF333 NSUN3 DNAJC9 ZNF346 CENPK LETMD1 TRAM1 INTS10 CPOX EFTUD2 IFT140 MANEA DNHD1 ZSCAN30 CDR2 PKD2 VPS36 APOL6 KLRG1 ST8SIA4 THAP6 MTFR2 XPC SNX1 WDR12 CLVS1 PLCG2 TTC7A USP15 ACER3 TTC5 LARGE1 ADARB2 PIK3R5 RAB12 NAP1L1 HIVEP2 RAD51B TNPO3 NADSYN1 UBAC2 TBCK SGF29 TMEM156 SLC23A2 RFC3 CPNE8 KAT6A CFAP96 EPHX2 TNFSF13B ZNF875 TRIM66 SACK1D GCFC2 HVCN1 FRMD4A CENPP UBE3C RPL37A CIITA ATP2C1 UGGT2 FAM227B PDK3 CD70 BCHE MTRES1 CYSLTR1 RASSF2 ALG8 VPS13B CYTH1 ATF6 IQCB1 KANTR IPMK QSOX2 DDX10 RPE ZFP14 NBAS MICU2 ARHGDIB OR9Q1 SEC23IP CSTF1 KLHL18 INTS6L ZCCHC7 DELE1 MIER3 AUTS2 EPDR1 SRFBP1 DCAF13 PEX26 MAP4K4 KCTD10 WDPCP XYLB WDR44 BPNT2 ATG2B POLR1D CDKN1A CTSC ZNF638 C2orf92 ZC3H8 KCND2 RMI1 SKA3 IFNGR1 TET3 BLK NABP2 TGM5 SLC30A5 NFKB1 SYMPK FHIT DLGAP1 C9orf85 PARP9 MOSPD1 KDM6A HERC3 FBXL13 MRPS28 B4GALT6 NADK2 TFCP2 DPYD POLA1 ZNF267 PBX3 ADAM19 TDRD3 BCL2 ECHDC1 XPO4 P4HA1 ZNF397 MFSD2A TRAF1 HIVEP3 SIDT1 STX17 WDFY4 ATAD5 TCAIM CGAS ABCB7 ARHGAP15 ACSL5 ZNF316 NDUFS4 IMMP2L HACD2 RAB3GAP2 MYCBP2 KPNA5 ERO1A C1QTNF6 DDT PLA2G4C CDCA4 PIP4K2A REV3L DOCK2 CHD9 SLC9A7 CLNS1A ZSCAN25 AZI2 FIP1L1 INSR PLXNC1 CREB5 ICE2 DFFB STIM1 RORA GALNT18 CD22 ABCB10 MED13 TRPM7 ANKRD28 ZNF644 EEFSEC PIKFYVE DTL AGBL3 RHOQ CCDC91 ITGB8 BMP2K FOCAD ZSCAN2 XNDC1N PDXDC1 HP1BP3 SEC14L1 PRPS2 YIPF1 KANSL3 CSTPP1 CPSF6 UBE3D S100PBP SH3YL1 CDK19 NDUFB9 ERMARD YAF2 AMBRA1 ZRANB3 GTPBP10 PPP1R13L IFI27L1 ITPR2 SIPA1 ARSG TBC1D32 SMU1 NEDD9 PIBF1 RPIA RANBP3 XPOT ZNF160 PLA2G6 OAZ2 FNDC3A ADA MARCHF7 KCTD13 GMPS ETV6

Column: 13742_2016_143_MOESM4_ESM.xlsx-nonAluRepeat-Unnamed_15
Genes (582): STK4 MANEA PRPS2 IFI27L1 KCNAB2 RALY GCFC2 DPYD NUBPL C1QTNF6 COA1 PDK3 TRAF3 NAA38 ALG8 PIEZO2 RPE TAOK3 ABCC1 EVC2 ASPM ZNF160 TMLHE DARS1 PLSCR1 SLC30A5 S100PBP TRANK1 MOSPD1 IPCEF1 VPS13B ZNF333 TRAF1 ZNF346 ST8SIA4 NADK2 PTPN11 AVL9 DTL ZSCAN5A ITGB3BP ZNF562 ABCB7 TOP3A KLHL3 STIM1 ACER3 WDFY4 GANC CDK19 CHFR MTMR12 ERO1A FAM3C KLHL23 NUP58 ZNF44 TMED3 SRFBP1 IMMP2L RASSF2 ACSL5 TRIM22 ANK2 SLC9A7 RALBP1 CD86 RAB27A CLCN6 KLRF1 KDM6A FHIT TNPO3 XPC TDP1 INTS6L ALG6 CLASRP KCND2 ZNF529 COL4A5 MAP3K5 ZDHHC13 DZIP3 VWDE CSMD1 PNISR PGGT1B EIF4ENIF1 PPIP5K2 NBEA DFFB GMPS INTS10 SLC23A2 MTR DAZAP2 NT5C2 RIGI TNFSF13B BCHE NLRP1 NETO2 CD99L2 GMIP SLC25A53 RNF138 PPP1R9B ZNF780B AZI2 SEMA4D TRIM66 DNHD1 SPCS3 METTL16 MMS22L CLIC6 UNC13C NFXL1 FBXL13 KLHL18 MXD1 SLC25A43 MYCBP2 AIMP1 SEC14L1 ATRX RPL37A ETV6 CD70 PLA2G4C CDC45 PAFAH1B1 CLASP2 AGBL3 C2orf92 LMF1 CGAS WHRN KDM4C GSK3B CEP120 BCL2 WDPCP ITPR1 AURKA FAM162A CLDN16 STX17 EGR3 EXPH5 RAB12 UBXN7 CLYBL TRIM35 ALS2 ARSG PIKFYVE SEC13 DLG1 TNFRSF9 TLR5 ZNF672 TSC22D4 HP1BP3 VOPP1 APOL6 PLCG2 UBE4B GALNT18 THAP6 BMP2K CD22 NR1H2 TFCP2 ANKRD54 NEXMIF IL7 PACS1 UBA5 KCTD13 SLC25A29 TRPM7 PSIP1 TTC7A FAM111A ZNF235 NADSYN1 ADA ZFP14 ATAD5 STK33 APTX PCID2 EFTUD2 SLC35E3 TTC21B PCBP3 MALT1 CBR4 HIGD1A CCR8 CFAP96 RHOQ B4GALT2 PCNX1 ZNF814 TET3 FAM149B1 ADK YAF2 CSTF1 RAD9B KBTBD3 ARHGDIB IQCB1 SHISA9 ATG2B GCH1 ZNRF2 CPNE8 ZC3H8 CUL4A RCBTB2 CYSLTR1 ZNF614 SLC9B2 PDE7A SLC35F5 EPDR1 YIPF1 ATPAF1 SMU1 SEC23IP STARD3NL EPHX2 TRIM14 HS6ST3 CDR2 TIMM10B NIPAL3 MRPL3 TRAM1 MTFR2 HSD17B12 EFHC1 NDUFS4 PKD2 POLR1D NEMF COX11 ZNF316 PILRA INSR DENR KCMF1 ZYG11A ERO1B UPRT KCNQ5 MICU2 MRPS5 SLC6A16 MED13 SERGEF AK3 ATXN1 LPXN COMMD10 ATP5MC1 KLHL8 CD48 HM13 LRIG1 PUM3 CHD9 AGK SENP7 LCP1 MFSD2A GPHN L3HYPDH STAMBP ECHDC1 CCDC18 ZNF875 DLGAP1 ANKRD17 ARHGAP12 ENPP7 UGGT2 QSER1 ZNF638 LARGE1 ZCCHC7 KCTD10 VWA8 DDT MRPS28 NEK7 SIPA1L1 ARHGAP17 SH3YL1 UBAC2 HIVEP1 HDAC8 ZNF397 BCAT1 IRAG2 WDR45B ABCB10 ZNF267 SIPA1 NABP2 FADS1 MRPL19 ASAH2B CYTH1 WDR44 ANP32B ATF6 SCOC ZNF66 SYNPO HVCN1 CEACAM1 TTC5 CCDC91 CTSC KLRG1 AUTS2 XPOT PRRC2C ZSCAN2 BACH1 GOLGA4 MANBA SGF29 ARHGAP15 FIP1L1 PIK3C3 PRKCB ZDHHC9 EXTL2 SORL1 TCAIM KAT6A ZNF644 ZNF496 MYO6 DENND4A TASOR2 CDKN1A BRIP1 MFN1 ATP2C1 KIF4A FOCAD FAM227B TOP1 IGF2BP3 SYMPK SORCS1 ALPK2 ITPR2 VHL PRPF40A TXNL4B KIF2A CPOX RLF SACK1D KLHL13 DCAF13 DELE1 SH3GL1 FNDC3A GGA2 VBP1 BRI3BP EIF2AK2 RFC3 RMI1 MAPK10 STAMBPL1 KANSL3 ADNP CENPK EPHA3 DNAJC9 WWC3 FYN MAP7D2 ALG13 ADARB2 GTPBP10 ZSCAN30 ADAM19 ITGAV ZNF318 LRRC4C CLEC2B ACADSB XAF1 ZFR PHF3 TMEM156 TIGAR HIVEP3 SP140 CCDC69 XKR6 ZFX TDRD3 SP100 KANTR TMEM165 ANKRD44 PPP1R16B NRG2 RANBP3 CENPP PIP4K2A DOCK2 PEBP1 UBE2D2 ANKRD28 CLNS1A KPNA5 CNOT7 AMBRA1 SIDT1 EEFSEC DNAI4 PHEX METTL6 POU2F1 OSBPL9 BNC2 UBE3D CD226 ODF2L OAZ2 SCLT1 ERMARD RHOH OR9Q1 DRAM1 IFT140 POLQ SYTL3 NFKB1 PLA2G6 CYB561A3 CPAP MACC1 PBX3 STK35 RPIA PIK3R5 ADSS2 DDX10 ZRANB3 PARP9 PEX26 IPMK ATP6V1D HSPA4 PDXDC1 NCR1 FOXK1 BABAM2 RAD51B PTTG1IP HACD2 LRPAP1 WBP1L SKA3 ZFYVE19 MIER3 MYO19 FBXW7 PLXNC1 QSOX2 TBCK NUMB ITGB8 IFNGR1 RGS6 PPP1R13L PTER MEF2A VPS13A COG5 RABEP1 C9orf85 P4HA1 WDR12 UST KTN1 SNX29 NEDD9 CWC27 PLOD1 LNPK HIVEP2 TMCO4 TMEM123 NBAS ELOC CDS2 USP15 RGP1 MCOLN2 PPP2R5B RAB3GAP2 HERC3 MAP4K4 TBC1D32 MATR3 PDK1 LAMP3 SNX1 SEC63 PIBF1 ZNF25 ZSCAN25 NDUFB9 UBE3C BRWD3 POLA1 ANAPC7 CDCA4 CCDC7 VPS45 CIITA CD44 SCMH1 TPP2 REV3L XYLB FAF1 OAS3 ICE2 DDHD1 VPS36 CAAP1 FRMD4A CSTPP1 COX6C ERCC6L2 AATF ACAA1 CABP1 TAX1BP1 FCMR NT5DC1 HHAT BLK CLVS1 LRBA NAP1L1 B4GALT6 ATP1B3 RORA USP4 RRM2 NSUN3 ELOVL5 DGKI CREB5 MTRES1 PBRM1 TGM5 LETMD1 SIRT5 TTLL5 USP10 CPSF6 BPNT2 XPO4 DCPS

Column: 13742_2016_143_MOESM4_ESM.xlsx-nonRepeat-Unnamed_14
Genes (377): CBL TLR5 SREBF2 CLEC2B RAP2C SLC60A2 MMS22L MRPS22 LNPK ZNF525 MRPL39 NHSL1 KCND2 PCBD2 SLC39A9 DDT SLF1 GRAMD1B ARHGAP17 AUNIP DNHD1 GGA1 SMU1 CDCA4 ARFGEF1 CFAP418 ITGB3BP GPHN KPNB1 SCAF11 OTUD5 ADAM22 ALOX15 RBM45 PPP2R1B ZNF235 PTER EIF2AK2 POLA2 NSUN3 LTO1 ZNF251 C2CD2 IQCB1 STYX NCALD SLC35A3 TXNL1 ESYT2 ITGAV ITPR1 UBE3A OARD1 PPP2R5C TMEM245 PAM PHF3 PIEZO2 MBNL1 DCAF1 ASPM TRIM14 ZNF124 UST FAM177A1 B4GALT2 CTDSP1 MALT1 SLC38A1 KCMF1 COPA TERT CD22 CANT1 CLCN6 SLC39A11 GPBP1 RFTN1 TANK NUP58 SH3TC1 SLC25A12 ARL3 ABCC1 NPRL3 ERI3 PSD4 NAA20 CNOT1 ABHD17C KCTD13 ZNF101 ADGRA3 SFI1 E2F3 DUSP10 IRAK1 GLDC NR3C1 RIPOR2 COA1 FDPS ZNF146 MMAB MOV10 LZTFL1 NRG2 ATP6V0A2 SP110 CACNA1D MRPS5 YAF2 UBAC2 MFSD2A FAM13B ANKRD13A ICMT MCCC2 EML2 SCAMP2 SPTBN1 PDE8A RSPH3 SND1 KNL1 CLDN16 MDM2 LARGE1 TSR1 PLCG2 RPL37A TMEM230 ZFAT STIM1 WWC3 WHRN ADPGK ANKRD17 TNFSF10 CYBRD1 PPIA SORL1 L3MBTL1 FYCO1 YY1AP1 DENND4A FHIT SIRAL2 NEK7 ARHGAP15 C11orf65 CARD11 ERLIN2 MANBA TRAF3 POLH SPCS3 RPL23A MTCH1 TCP11L1 MARK3 SRRM1 WDPCP MED13 TTYH2 RNF7 BSDC1 RHOA GOLGA2 MED15 NLRC5 BTLA ZNF529 TESPA1 DDB2 EMC2 TAF1B AZI2 PIP4K2A SEMA4C SLTM BRI3BP DBF4 SLC30A5 WDR5 POU2F1 NFXL1 POLR1D GSTO1 MZF1 SLC35G1 XYLT1 TNFAIP3 SLC12A6 ZMPSTE24 NCOR1 PIK3C3 SIRT2 DTX3L KPNA1 C1orf52 SAMD12 PSRC1 TPCN1 EPHX2 GLMN CTDSPL2 FAM219B NUP98 BCDIN3D POLK WASL PRXL2C CENATAC DNAJB14 ZNF397 BCHE FANCL TPST2 RXRA KDM2A GEMIN2 SCMH1 UBE2K PPIP5K2 STAMBPL1 PWP1 MRE11 KIAA0930 ST6GAL1 PPP1R2 PSEN1 STARD3NL BLOC1S2 DYNC1I2 BRCC3 CHD1 CA5B SCLT1 ZDHHC13 UBP1 EHD4 RPP40 UBL3 PLSCR1 SGCE TPI1 WDR12 SENP6 NOD1 H6PD PRKCI SRC NIPBL PRLR OOEP SNX14 MACC1 MBNL3 PGAP2 PARP8 LMNB1 THY1 CSTF1 TNFRSF10A TOP1 NSMAF KLHL28 NCAPG EML4 GON4L ZNF44 S100PBP DTWD1 AP2B1 FYB1 PIKFYVE ST3GAL6 DLG1 GRK3 ATP5PF ZNF184 DEF8 RNF19A GPR183 PBX3 DDX10 CD164 HOXB3 ARPC2 POLR1B FAM162A MPHOSPH9 BTAF1 RIGI ERICH1 YAE1 JRK HERPUD2 ZNF814 STK4 TRPV3 UNC5C IFNGR1 FCMR TTF2 CARD8 HIVEP2 DLGAP1 STAM DNAJB12 CLMN RGS3 HUWE1 KCTD2 CNR1 SMIM14 RAD51C VEZT NUP43 KCTD9 ABHD18 HSD17B4 ZNF586 PDE7A FAM20B RNF138 CBX5 IL6ST PLXNA1 CCNT2 MEF2A SKAP1 PUM2 PCNX2 ADSS2 OGDH SOAT1 DNAJC24 EPHB1 MTHFSD ZSCAN30 CENPM BIN3 HNRNPR SEC14L1 PABPC1 CBLB AP3M1 AKAP11 SFXN2 DMKN CGAS ATG7 STARD5 SKA3 IFI16 VTI1A STARD4 TRMT13 DDHD1 PIK3AP1 ZNF578 ZKSCAN1 CAPN2 SPC24 TAF8 HMBS RAD51B BRCA2 GCA EBF1 RSF1 TEP1 DCTN4 INTS10 DRAM1

Column: 13742_2016_143_MOESM4_ESM.xlsx-nonRepeat-Unnamed_15
Genes (382): CBLB MYO19 PSD4 ARFGEF1 POLK IQCB1 PUM2 ITPR1 AUNIP PDE8A IFI16 FAM13B CHD1 ARHGAP17 PSEN1 SLC12A6 STARD5 CLCN6 MZF1 PGAP2 TRPV3 FHIT SP110 KIAA0930 POLR1D MPHOSPH9 INTS10 ABHD18 IFNGR1 PHF3 GPHN SGCE COA1 ANKRD17 ARHGAP15 SH3TC1 NUP43 DCAF1 SLC30A5 ASPM NEK7 SOAT1 WHRN NHSL1 DENND4A DBF4 PAM GSTO1 ICMT BRCA2 AKAP11 MED13 SNX14 DLG1 SRRM1 MEF2A XYLT1 ZNF251 LNPK RRM2 LTO1 ATP6V0A2 MMS22L DDB2 L3MBTL1 DDHD1 MACC1 RSPH3 SLC35A3 DTX3L KLHL28 NIPBL ITGAV NUP58 CFAP418 POLR1B VTI1A ZNF124 WDPCP ZNF101 B4GALT2 ZNF235 YAF2 S100PBP DEF8 H6PD ANKRD13A SLC38A1 TOP1 PIEZO2 NAA20 RIPOR2 CSTF1 NLRC5 STARD3NL SLTM CA5B RPL37A RPL23A MCCC2 DUSP10 SEMA4C UST RXRA MRPS22 CD164 YY1AP1 MRPS5 GPR183 UBAC2 WDR12 DLGAP1 TERT DRAM1 ARL3 CTDSP1 SYNRG NPRL3 SAMD12 ST6GAL1 RNF138 TPCN1 CBL GEMIN2 BTAF1 ALOX15 SEC14L1 TRMT13 ZNF578 CGAS NR3C1 HSD17B4 SPTBN1 ADPGK NCAPG SRC NUP98 KCTD2 MMAB FAM20B BSDC1 PPIP5K2 IL6ST DTWD1 HERPUD2 RAD51B SKA3 RNF115 ADGRA3 FANCL ZDHHC13 IRAK1 PPP2R1B TRAF3 STYX OGDH SCMH1 PLSCR1 STARD4 PRKCI DYNC1I2 PLCG2 FDPS PRXL2C NOD1 DNHD1 ZMPSTE24 CLEC2B SMU1 CDCA4 FAM219B OARD1 WWC3 BRI3BP DCTN4 PDE7A ZSCAN30 CYBRD1 GLMN ZNF529 ESYT2 BLOC1S2 PABPC1 UBE3A CACNA1D SPCS3 LZTFL1 SCAF11 ZNF44 RPP40 NSMAF OTUD5 LMNB1 ARPC2 POLA2 EPHB1 ITGB3BP PIK3AP1 EML4 STIM1 EML2 SLC60A2 ABHD17C TANK BRCC3 SIRT2 KPNB1 TAF1B PCNX2 CENPM KPNA1 C11orf65 ZNF814 SFXN2 ZNF146 KNL1 TLR5 AZI2 PPP2R5C ST3GAL6 MRPL39 EPHX2 WASL TESPA1 UBP1 JRK RAP2C VEZT SENP6 GRK3 BCHE PRLR SLC39A9 STAMBPL1 FAM162A MRE11 NFXL1 PPIA RNF7 GCA OOEP ZNF397 SREBF2 ATP5PF BIN3 CNR1 CTDSPL2 TNFAIP3 GLDC COPA LARGE1 MDM2 CLDN16 POLH TPST2 SCLT1 KCTD9 ZNF184 GRAMD1B GON4L NSUN3 UNC5C PPP1R2 HIVEP2 ZKSCAN1 EMC2 SND1 DNAJB12 TNFRSF10A TTF2 PTER PIKFYVE AP2B1 PIK3C3 MOV10 AP3M1 CARD8 CAPN2 GOLGA2 MED15 PARP8 RAD51C SLC35G1 TCP11L1 TSR1 PSRC1 ATG7 KDM2A DDX10 ABCC1 KCTD13 PLXNA1 TMEM245 THY1 ADSS2 FAM177A1 FCMR PIP4K2A RBM45 TPI1 SORL1 STK4 CD22 TRIM14 TXNL1 EIF2AK2 ZNF525 DNAJC24 CBX5 MARK3 ADAM22 BCDIN3D RSF1 WDR5 CLMN NCALD STAM DMKN CARD11 FYB1 RFTN1 E2F3 GGA1 MFSD2A CANT1 ERLIN2 DNAJB14 UBL3 SLC25A12 YAE1 ZNF586 C2CD2 HNRNPR SCAMP2 TMEM230 SLC39A11 SLF1 RNF19A KCMF1 MBNL1 HUWE1 CNOT1 SPC24 NCOR1 FYCO1 TAF8 EBF1 RHOA CCNT2 SMIM14 PWP1 PBX3 DDT GPBP1 CENATAC MANBA MBNL3 BTLA RGS3 TEP1 HMBS ZFAT SFI1 TNFSF10 MTHFSD MAP1LC3B2 ERICH1 UBE2K HOXB3 TTYH2 ERI3 POU2F1 C1orf52 SKAP1 RIGI EHD4 MTCH1 KCND2 MALT1 PCBD2 NRG2 SIRAL2

Column: 13742_2016_143_MOESM5_ESM.xlsx-nonAluRepeat-Unnamed_14
Genes (517): XKR6 SYNPO ZNF672 ATAD2B CCDC18 PHF3 RNF138 C2orf92 P4HA1 MFN1 RHOQ CCDC7 TRAM1 CLVS1 VPS36 KBTBD3 GOLGA4 FAM162A ABCC1 SACK1D CHFR OSBPL9 MOSPD1 PDK3 PTRH2 IRAG2 ALG8 KCND2 ZNF333 HIGD1A ZNF235 COG5 HIVEP1 DDT GLS BABAM2 BCL2 DENR ACAA1 MTR DLGAP1 IFNGR1 NT5DC1 ATPAF1 VPS13A MAP3K5 XPOT DARS1 TDRD3 BRI3BP PPP1R16B MXD1 GMDS SIPA1L1 IQCB1 CYTH1 AGBL3 CDR2 MALT1 PIKFYVE HIVEP2 ABCB10 PLXNC1 NDUFS4 ACSL5 SRFBP1 TRIM35 EIF2AK2 NDUFB9 CFAP96 DPYD TRANK1 NCOA1 SORL1 ZSCAN25 ERO1A KANSL3 PTER UBE3D NEK7 ZRANB3 YIPF4 CPNE8 FAM149B1 ADK MEF2A TBCK PEX26 DNAI4 AUTS2 CD22 MATR3 MIS18BP1 ALG6 GTPBP10 TMEM123 WDPCP ZNF267 FNDC3A STK35 DDX10 CYSLTR1 MMS22L PUM3 CLCN6 DGKI EGR3 HP1BP3 ATP1B3 NBEA PHEX RPL37A PCBP3 NFKB1 HM13 CLASRP AIMP1 CLASP2 PRPF40A MED13 CD99L2 S100PBP UBE3C SEMA4A DFFB RAB27A STK33 PIP4K2A ABCB7 HS6ST3 UBA5 COG6 KLHL8 ZNF529 CLEC2B POU2F1 GGA2 ARHGAP15 TLR5 STK4 GALNT18 FIP1L1 OR9Q1 MCOLN2 ZNF562 WDFY4 XPC PCNX1 TCAIM KCNQ5 REV3L MRPS28 DYRK3 CSMD1 FBXL13 SEC13 NBAS ITGB3BP CDKN1A COX11 SIPA1 INTS10 QSOX2 NAP1L1 KIF4A TBC1D32 ELOC TRAF3 NLRP1 HIVEP3 ASAH2B PDE7A NETO2 BLK RPE NEDD9 MAP7D2 ADNP GCFC2 ZNF875 UBE2D2 PDK1 MRPS5 ALPK2 CEACAM1 NRG2 EFTUD2 NFXL1 PCID2 NFAT5 ZNF318 USP10 DZIP3 NSUN3 LMF1 TTC7A TGM5 ETV6 RGP1 IPMK SLC25A43 ZFYVE19 ZNF25 OAZ2 CENPK XNDC1N UBAC2 PARP9 POLA1 SP140 CSTF1 LRPAP1 AMBRA1 KCNAB2 PPP1R13L CD226 PEBP1 XPO4 CLNS1A LRRC4C ANKRD17 SHISA9 HACD2 ADAM19 RAD9B DTL FOCAD EPHA3 PRPS2 VBP1 GPHN CSTPP1 CPAP ZNRF2 ZCCHC7 SENP7 SLC25A29 TRIM14 ZNF43 ZNF66 STAMBPL1 KLRG1 ZNF160 ARHGAP12 SEPTIN7 KLRF1 ADARB2 ATP2C1 VPS45 POLR1D NUMB SLC23A2 CIITA C9orf85 EXTL2 EPHX2 ZSCAN2 KDM4C CCR8 DNHD1 UPRT MYCBP2 TOP1 RALBP1 DLG1 KCMF1 L3HYPDH PACS1 SLC9A7 LAMP3 NR1H2 ZNF44 CYB561A3 CGAS ZNF614 APOL6 MTFR2 QSER1 CEP128 VHL TAOK3 NADK2 NIPAL3 SNX29 TIMM9 TMEM268 SMU1 TMLHE FRMD4A IFT140 EXPH5 SORCS1 LRBA CPOX IFI27L1 ARSG SYTL3 BRIP1 IGF2BP3 LRIG1 MANEA SIDT1 TOP3A VOPP1 NUBPL COX6C CDC45 PSIP1 ZNF397 ITGAV AZI2 ODF2L TTLL5 PNISR ICE2 ARHGDIB NAA38 TRIM22 WHRN PRRC2C CNOT7 YIPF1 TRPM7 WWC3 RLF SCMH1 NEXMIF SNX1 RFC3 ZNF346 WDR44 CLYBL PKD2 ADA RPIA KANTR MICU2 CAAP1 DCAF13 TNFRSF9 EVC2 RALY TSC22D4 DRAM1 ZNF644 THAP6 SLC35F5 WDR45B TAX1BP1 ITPR2 MTMR12 ZFP14 RABEP1 CDS2 ZNF638 ZSCAN30 FCMR CD44 CCDC88C RIPOR2 ZFR FAM111A ERMARD EPDR1 CUL4A HERC3 PAFAH1B1 SPCS3 SLC30A5 SERGEF PPA2 KLHL13 SLC12A2 ENPP7 INSR GSK3B CREB5 NT5C2 POLQ STARD3NL TNPO3 TTC5 ERO1B RASSF2 MFSD2A SKA3 UNC13C XYLB CD86 CDK19 KIF2A HHAT B4GALT2 PLCG2 ANP32B GART ACOT11 CLDN16 VWDE STX17 KTN1 TNFSF13B CHD9 CABP1 RGS6 KCTD13 PRKCB USP4 XAF1 PLSCR1 ECHDC1 PIK3C3 AURKA ATP6V1D LARGE1 DDHD1 TRIM66 SYMPK ZYG11A ZFX PDXDC1 IMMP2L TASOR2 UGGT2 CPSF6 CWC27 C1QTNF6 HDAC8 ATF6 ZNF780B RORA STIM1 RAB3GAP2 CBR4 RAD51B ZDHHC9 TMEM156 COL4A5 RARS1 ATG2B VWA8 BCAT1 ERCC6L2 NUP58 EFHC1 ALS2 WBP1L FADS1 ZC3H8 GMIP BPNT2 DNAJC9 APTX ACER3 MTRES1 SEMA4D ERMP1 KPNA5 GANC CLIC6 RIGI FAM227B AVL9 FHIT FBXW7 UST MAP4K4 FANCM UBXN7 NEMF SEC14L1 USP15 MIER3 ATRX PTPN11 MRPL3 ANKRD28 PIK3R5 DAZAP2 NCR1 ANAPC7 ZNF496 ATP5MC1 TFCP2 PGK1 PKN2 CDCA4 BRWD3 ARHGAP17 IL7 TTC21B ITPR1 INTS6L BACH1 PBX3 RMI1 ALG13 DCPS SEC23IP STAMBP ZNF316 CD70 SP100 LNPK DOCK2 RANBP3 FAM3C MRPL19 TMEM165 PIEZO2 TMED3 CTSC KLHL18 TRAF1 LETMD1 ITGB8 KAT6A

Column: 13742_2016_143_MOESM5_ESM.xlsx-nonAluRepeat-Unnamed_15
Genes (521): GALNT18 WHRN PDXDC1 CDS2 DENR RHOQ TMED3 OR9Q1 UBA5 WDPCP ACSL5 ARSG ITGAV TMEM268 RALBP1 HP1BP3 C1QTNF6 NR1H2 BRIP1 CIITA KANSL3 NUBPL ATPAF1 PDE7A NFAT5 SEMA4A TRANK1 CLEC2B ARHGAP15 PGK1 FANCM CPSF6 DRAM1 CCDC18 ARHGAP12 DNHD1 RFC3 MYO19 TCAIM MRPL3 PLSCR1 LAMP3 GPHN PIP4K2A DZIP3 USP15 NEK7 TASOR2 ADK ZNF638 NADK2 UST VPS45 BCAT1 CDKN1A APTX ARHGDIB MAP7D2 ERO1B ALG8 ETV6 UBAC2 ZCCHC7 REV3L CDCA4 SEC23IP NDUFS4 RAB3GAP2 QSER1 KLHL8 NEMF PCID2 GANC XYLB TNPO3 ABCB10 TMEM165 TBCK CHD9 CFAP96 USP10 SPCS3 RAD51B IFI27L1 DCPS ITPR2 AURKA EFHC1 SIPA1L1 RGS6 CWC27 PPP1R13L RANBP3 NRG2 CSTPP1 PEBP1 HERC3 SEC13 TRPM7 THAP6 TNFRSF9 IQCB1 CLCN6 PBX3 CPOX RIGI COX11 CDK19 GSK3B TIMM9 CEACAM1 HDAC8 PKN2 ZYG11A INSR PACS1 UPRT MED13 ATP2C1 PIKFYVE FOCAD FCMR MFN1 LRBA VHL AZI2 FAM227B CYTH1 STIM1 ELOC MRPS28 EGR3 STK4 FBXL13 IMMP2L OAZ2 CHFR ZSCAN2 LNPK SLC30A5 AATF NEDD9 RALY KAT6A XPO4 LRRC4C RPIA MTRES1 TIMM10B MYCBP2 HIVEP3 SP100 ADAM19 BCL2 PIK3R5 XPC ATG2B FIP1L1 MTR IL7 USP4 FNDC3A PARP9 PKD2 EPHA3 SYNPO XKR6 DDHD1 SORL1 SNX1 NT5C2 CEP128 BRWD3 PTER TMLHE EXTL2 HHAT SYTL3 FHIT UBXN7 ERMP1 SEC14L1 ATP6V1D COG6 IFT140 SACK1D KBTBD3 CTSC KPNA5 S100PBP KIF2A MALT1 CUL4A CYB561A3 FBXW7 BABAM2 ACOT11 DLG1 ZNF875 SLC35F5 KCTD13 CAAP1 IGF2BP3 FAM3C GGA2 GOLGA4 RAB27A RRM2 CSMD1 MICU2 NT5DC1 TBC1D32 PEX26 WBP1L NEXMIF WWC3 CLYBL ERO1A POLR1D KDM4C AVL9 OSBPL9 TSC22D4 PPP1R16B CYSLTR1 STARD3NL ZFP14 DPYD GCFC2 MATR3 STK33 ATP1B3 ATAD2B P4HA1 CDR2 WDR44 DAZAP2 ASAH2B PCBP3 RPL37A CLNS1A MRPL19 NFXL1 PTRH2 CNOT7 TAX1BP1 CD70 INTS10 SMU1 CD86 KIF4A GMIP TMEM156 LRPAP1 FAM162A SHISA9 CBR4 GLS DDX10 MOSPD1 KCNAB2 SIDT1 RNF138 TRIM14 LRIG1 SKA3 SP140 EVC2 LMF1 DLGAP1 LARGE1 AMBRA1 COG5 RLF WDR45B TRAF1 ZNF316 ZDHHC9 L3HYPDH CLIC6 SIPA1 ANKRD17 ZNF496 KLHL13 ALPK2 CREB5 TDRD3 CPAP TTC5 BLK RASSF2 ZNF43 SLC9A7 RIPOR2 NDUFB9 B4GALT2 DTL TRIM35 HIGD1A PDK3 TTC7A KLHL18 GART DCAF13 TLR5 CGAS CDC45 VBP1 MTFR2 STX17 ITPR1 POLA1 KANTR CCDC7 UNC13C FAM149B1 NUP58 SNX29 MXD1 YIPF1 EPHX2 ICE2 TNFSF13B RGP1 PCNX1 CENPK ATP5MC1 ALG6 CD22 BRI3BP RORA ZNF25 FAM111A DDT ZNRF2 ACER3 HS6ST3 IRAG2 NCR1 MAP4K4 CLDN16 FADS1 VOPP1 KCMF1 ZNF672 DFFB PHF3 DNAI4 MANEA SYMPK STAMBPL1 ZNF644 PHEX IPMK COL4A5 PUM3 ZNF397 SLC23A2 TOP1 CD99L2 WDFY4 TTLL5 GMDS ZC3H8 KLRF1 C2orf92 SENP7 AGBL3 RMI1 SLC12A2 ZNF346 VPS13A TRAF3 PNISR NBEA NFKB1 DYRK3 UGGT2 ZNF318 NCOA1 ADARB2 INTS6L PAFAH1B1 HM13 ANP32B ZFYVE19 SLC25A29 ZSCAN25 TTC21B AIMP1 GTPBP10 CD226 ZNF267 KLRG1 ZNF614 ZSCAN30 PPA2 APOL6 NLRP1 ZNF562 TFCP2 ITGB3BP KTN1 CCDC88C LETMD1 MCOLN2 AUTS2 SLC25A43 YIPF4 MIER3 ALS2 PTPN11 EFTUD2 ERCC6L2 UBE2D2 SCMH1 STK35 ZNF160 STAMBP SLC25A53 ECHDC1 EPDR1 NAP1L1 KLHL23 RABEP1 HIVEP2 VWA8 MFSD2A ANAPC7 ANKRD28 RARS1 EXPH5 TMEM123 CCR8 ZRANB3 ZFR MTMR12 XAF1 CLASP2 CLVS1 CD44 NAA38 DGKI ZNF780B ALG13 PSIP1 TOP3A PDK1 MMS22L RAD9B ADNP DARS1 NUMB HIVEP1 SORCS1 VPS36 DNAJC9 C9orf85 IFNGR1 TRIM66 CPNE8 PIEZO2 PRKCB MEF2A ENPP7 ODF2L NSUN3 PRPF40A ABCB7 ZNF333 HACD2 UBE3D BPNT2 BACH1 POLQ ZNF529 MAP3K5 CSTF1 ADA ACAA1 COX6C KCND2 PLXNC1 QSOX2 ZNF235 PRRC2C TAOK3 ABCC1 CLASRP TRAM1 MIS18BP1 DOCK2 VWDE ITGB8 ERMARD NETO2 PRPS2 ZNF66 KCNQ5 ZNF44 RPE ZFX MRPS5 NIPAL3 SEMA4D SERGEF ATRX ATF6 PLCG2 FRMD4A EIF2AK2 ARHGAP17 POU2F1 SRFBP1 NBAS PIK3C3 XPOT CABP1 TGM5 UBE3C TRIM22

Column: 13742_2016_143_MOESM5_ESM.xlsx-nonRepeat-Unnamed_14
Genes (400): MTFR2 ITPR1 E2F3 CENATAC SMU1 SEMA4C GON4L ZNF101 EBF1 DNAJC24 C2CD2 WRAP73 CACNA1D DTX3L PLAC8 TTYH2 SPCS3 DTWD1 RNF19A PPP2R1B PRLR KCMF1 PAM ARFGEF1 NOD1 YY1AP1 SIK3 CHD1 MON2 SELENOF YLPM1 ZNG1B E2F1 CGAS ZNF146 DLGAP1 ZNF746 JRK DDB2 FYCO1 SDE2 CLMN AFMID CNR1 PBX3 ARPC2 SORL1 SLC23A2 DHTKD1 CARD8 TRAIP COPA NDUFB5 XRN2 KLHL28 YAE1 ITGAV ATP2B1 TAF1B RSPH3 KIAA1143 PRKCI CAPN2 B4GALT2 SIRT2 BSDC1 NRP1 HUWE1 ZNF326 SH3GL1 ZNF397 ZMPSTE24 ZNF586 SLC39A9 BLOC1S2 RBM45 TMEM165 SLC35G1 BCHE ARHGAP17 TAF8 ZKSCAN1 FAM20B HOXB3 TMEM181 ATP5F1B ADSS2 DDX10 WASL PARP6 IL6ST ZDHHC13 PDE7A BRCA2 EMC2 SNX14 GLDC CLCN6 TRAF3 SCLT1 SREBF2 ARHGAP15 LMNB1 RXRA MINDY3 WDR12 SGCE MFSD2A PLSCR1 RNF7 ZNF44 SUPV3L1 FHIT STAMBPL1 NBPF1 SDF4 NR3C1 MBNL1 WHRN TNFSF10 SEC14L1 CSTF1 KCTD13 LZTFL1 ADPGK PPIP5K2 PLRG1 TEP1 ICMT UPRT SPC24 CD99L2 SOAT1 PPP1R2 SMIM14 IFNGR1 ITPKB CBX5 MRE11 IFI16 POLR1D BCDIN3D SRSF6 NAA20 VEZT LNPK ZNF814 SFI1 RHOA LIMD1 MMS22L PPIA TERT RFTN1 CBLB PIKFYVE TMEM230 CNOT1 SUZ12 INTS10 SRRM1 NSMAF PLXNA1 RBBP9 UBE2K TRPV3 OTUD5 STARD5 BRCC3 CD164 TXNL1 NCALD RPL37A DDHD1 KPNB1 CYBRD1 DCAF1 SLC35A3 CTDSP1 TMEM131L AP1G1 DNAJB14 GPR183 HNRNPR TTF2 MARK3 KCND2 TPI1 MOV10 GSTO1 KDM2A NEK7 NUP98 NSUN3 RIPOR2 STARD4 POLK MIB1 LMTK2 AKAP11 ARL3 TNFAIP3 KCTD2 SH3TC1 PSD4 METTL21A SLC25A12 NUP58 RIGI HERPUD2 SFXN2 DRAM1 GOLGA2 STAM SLC30A5 PHF3 ERICH1 ZNF235 CLEC2B MRPL39 ALG11 NCAPG ITGB3BP SP110 ZNF124 KNL1 HSD17B4 PCNX2 DDX55 MPHOSPH9 DTX4 SAMD12 MED13 EPHB1 FAM219B FAM13B GPBP1 NFXL1 AP2B1 MDM2 POLA2 ZNF184 ZMIZ2 PPP2R5C AMBRA1 CEP192 CHKA KPNA1 POLR1B DDT S100PBP KCNN3 POLH IQCB1 MCOLN2 CA5B SENP6 CLNK TMEM245 ST6GAL1 TESPA1 OSBPL9 DENND4A SIRAL2 SHCBP1 RNF138 EIF2AK2 AZI2 ADGRA3 NHSL1 NUP43 TNFRSF10A KIAA0930 TET2 DAPK1 SLC12A6 AP3M1 LARGE1 UST RGS14 ATP5PF MTHFSD FYB1 SLCO2B1 HSD17B11 SCAF11 PABPC1 C1orf52 CENPM NPRL3 PSEN1 CACNA2D1 MZF1 PIK3AP1 H6PD ZNF320 LCORL PDE8A DBF4 CFAP418 GGA1 SENP1 GLMN RGS3 TNFRSF19 ERLIN2 SLC39A11 ZSCAN30 SLF1 TLR5 ZFAT EML4 IQSEC1 IPPK ST3GAL6 DNAL1 NRG2 FAM162A CTSO RAP2C NABP1 DMKN THY1 ABHD18 SKA3 MBNL3 UBAC2 EML2 HMBS BTAF1 CDCA4 WWC3 FDPS COA1 EPM2A PLCG2 MEF2A PIEZO2 GCA SCMH1 MCCC2 SPG7 MTCH1 FOXN3 SLAMF7 SLC25A11 TCP11L1 PABPC3 CBL ASPM BRI3BP SCAMP2 PGAP2 NLRC5 LTO1 RAD51B BTLA ANKRD17 MTX2 CYTH3 ATP6V0A2 UBL3 PIP4K2A KCTD9 MGLL MRPS22 KIF21B FCMR ADAM22 AUNIP MMAB CD22 CARD11 ATP8A1 TRIM14 MRPS5 HSPA4L RAD51C GRAMD1B EPHX2 ZNF525 UBE3A DNHD1 ZNF275 STARD3NL IGF2BP3 PRXL2C POU2F1 RSF1 STYX FANCL PPIE ZNF529 SLC38A1 HIVEP2 ERI3 PIK3C3 SMCHD1 DCTN4 MALT1

Column: 13742_2016_143_MOESM5_ESM.xlsx-nonRepeat-Unnamed_15
Genes (405): AZI2 DNHD1 CD164 SMCHD1 EPM2A KLHL28 NUP98 NAA20 NCALD CACNA1D MRPL39 SCMH1 ITPR1 CLNK AP3M1 KPNB1 ADAM22 DHTKD1 ALG11 DDB2 MPHOSPH9 LIMD1 CACNA2D1 NRG2 MIB1 NRP1 BRCA2 GRAMD1B AP2B1 ARL3 SIK3 EMC2 H6PD IPPK ZNF746 DNAL1 LZTFL1 ADGRA3 FAM162A DTWD1 ZNF146 CLCN6 NHSL1 SFXN2 RXRA ITGAV B4GALT2 CBLB TPI1 TRAIP MEF2A COA1 ZMIZ2 ATP8A1 CARD8 GSTO1 WWC3 TMEM230 POU2F1 JRK SNX14 SAMD12 E2F3 YAE1 RAD51B HMBS CEP192 AUNIP WDR12 ZKSCAN1 KCNN3 CNOT1 TMEM245 NUP58 GGA1 GLDC CD22 HNRNPR TCP11L1 EPHB1 IFNGR1 KCTD13 HOXB3 PARP6 SOAT1 KCND2 ZNF586 MCCC2 SLC39A9 MTHFSD SH3TC1 NABP1 SEMA4C ST3GAL6 TNFAIP3 NSMAF STAMBPL1 NCAPG LTO1 CDCA4 BRCC3 GOLGA2 HIVEP2 TLR5 ATP6V0A2 ERICH1 TAF8 RAD51C ZNRF3 PABPC1 BTAF1 MBNL1 SLC39A11 PIEZO2 RBBP9 EBF1 EML2 DTX4 C1orf52 MOV10 CLEC2B EML4 SUZ12 OSBPL9 SCAF11 IFI16 THY1 AFMID PBX3 ZNF320 ATP5F1B PABPC3 ZSCAN30 DBF4 RNF7 SLC25A12 INTS10 PHF3 STARD3NL ADPGK WASL GCA TESPA1 HSD17B11 RPL37A YLPM1 RNF19A ITPKB MON2 CYBRD1 NPRL3 ANKRD17 PIP4K2A CBX5 UBAC2 MARK3 TERT ZNF525 FHIT XRN2 MTCH1 SH3GL1 METTL21A TYW1B PDE7A SCAMP2 PGAP2 ARHGAP17 KIF21B CLMN E2F1 ZNF101 GLMN SORL1 MED13 GPBP1 DLGAP1 DRAM1 DMKN NOD1 HSD17B4 AP1G1 DAPK1 TRAF3 FANCL ZFAT DENND4A TMEM131L IGF2BP3 LMTK2 LCORL IQSEC1 FAM20B STYX ZNF44 ARPC2 ST6GAL1 FOXN3 WHRN BCHE SDF4 DDX55 ZNF275 SLAMF7 WRAP73 FYB1 PPIA ZNF235 PDE8A SDE2 ERLIN2 SCLT1 IL6ST TMEM181 TNFSF10 SLC38A1 UST RGS14 KIAA1143 CYTH3 VEZT CTSO MALT1 PSD4 UPRT DDHD1 ZNF184 TXNL1 NLRC5 CNR1 BSDC1 ADSS2 MRE11 CGAS RBM45 PIK3C3 KPNA1 SRRM1 KCMF1 GON4L C2CD2 TAF1B DDT MTFR2 RFTN1 CTDSP1 DTX3L KNL1 ZNG1B FDPS SPC24 SLCO2B1 SMU1 TNFRSF19 SLF1 HERPUD2 NSUN3 EPHX2 STARD5 AKAP11 RGS3 DCTN4 ERI3 RIGI SIRT2 UBE2K SLC23A2 MRPS5 SPCS3 CSTF1 POLR1B RAP2C FYCO1 EIF2AK2 PPP1R2 PRKCI STAM SLC25A11 RNF115 LMNB1 SHCBP1 SFI1 UBL3 TMEM165 MZF1 CHD1 MBNL3 YY1AP1 NBPF1 PLRG1 PLAC8 CAPN2 BRI3BP SENP6 NFXL1 ZNF124 ZNF326 HSPA4L MAP1LC3B2 NEK7 PIK3AP1 PIKFYVE TTF2 MYO19 PLSCR1 S100PBP SEC14L1 ABHD18 SGCE CENATAC POLA2 KCTD2 RSF1 CFAP418 TRPV3 POLH SMIM14 ATP2B1 SREBF2 MMS22L CBL KIAA0930 RSPH3 UBE3A SLC35A3 SRSF6 ARFGEF1 PRLR SP110 PLCG2 SKA3 TNFRSF10A GPR183 PLXNA1 RNF138 MFSD2A BTLA TET2 PPIE DDX10 ZMPSTE24 AMBRA1 MDM2 POLK FAM13B MCOLN2 RRM2 KCTD9 FAM219B BLOC1S2 HUWE1 CARD11 ATP5PF IQCB1 ARHGAP15 SUPV3L1 POLR1D CENPM DNAJB14 MINDY3 STARD4 BCDIN3D NDUFB5 ZDHHC13 PSEN1 RHOA MRPS22 LNPK COPA TTYH2 SLC30A5 PPP2R5C SPG7 ASPM ZNF814 MTX2 ZNF397 TEP1 LARGE1 ICMT MGLL PPP2R1B ITGB3BP CHKA NR3C1 KDM2A RIPOR2 DCAF1 SENP1 FCMR ZNF529 CA5B PRXL2C PAM PCNX2 DNAJC24 MMAB SLC12A6 OTUD5 CD99L2 NUP43 TRIM14 SIRAL2 PPIP5K2 SLC35G1
